Source: Rummagene, which extracts columns of genes from supplementary tables. Genes are given as human symbols even where the study used another organism, and not in the table's order.

Genes (25): CARD11 CCDC80 DCAF1 FLG FOXP3 GLB1 GPSM3 GSDMB IL13 IL2 IL4 IL7R KIF3A MRPL4 MS4A2 NLRP10 NOS2 ORMDL3 RORA SH2B3 TLR6 TNFSF11 TSLP UBASH3A ZNF365
Column: 41392_2023_Article_1344.nxml--Gene
Caption: the largest GWAS revealed 20 novel loci associated with AR risk,57 including IL7R at 5p**1**  Summary of genomic loci of allergic diseaseHLA-DR, -DQSERPINBMRPL4C11orf30/LRRC32TLR6IL4IL13TSLPIL2VPRBPFCER1BTNFSF11SH2B3RORAACTR1A; TMEM180IL7RLRRIQ3; NEGR1GSDMBCD14 (-159 C/T)NOS2FOXP3KIF3AUBASH3AFLGORMDL3GPSM3NLRP10GLB1CCDC80CARD11ZNF365CYP24A1-PFDN4

Paper: PMC10039055
